Paper: PMC8844283
Source: Rummagene, which extracts columns of genes from supplementary tables. Genes are given as human symbols even where the study used another organism, and not in the table's order.

Column: main.nxml--Marker
Caption: During the incubation, prepare the surface antibody mix (**Table 2**)  Surface antibody mixCD3CD4CD8aCD19CD22CD25CD44CD69CD127HLA-DRTim-3CSBTotal
Genes (7): CD19, CD22, CD4, CD44, CD69, HAVCR2, IL7R
